Paper: PMC4069038
Source: Rummagene, which extracts columns of genes from supplementary tables. Genes are given as human symbols even where the study used another organism, and not in the table's order.

Column: bbi-8-2014-127.nxml--REGION_GENE
Caption: variant calling strategy and sample size, the results were compared to HVS Sanger sequencing (**Table 3**)  Number of variable sites, transitions, transversions, insertions, deletion, synonimous, non-synonimous and pN/pS ratio per mtDNA regionControl Region12S rRNA16S rRNAtRNAsMT-ATP6MT-ATP8MT-CO1MT-CO2MT-CO3MT-CYBMT-ND1MT-ND2MT-ND3MT-ND4MT-ND4LMT-ND5MT-ND6Total
Genes (13): MT-ND3, MT-CO2, MT-CO3, MT-ND2, MT-ND4, MT-ND4L, MT-ND6, MT-ND5, MT-ATP6, MT-ND1, MT-CYB, MT-ATP8, MT-CO1
